Paper: PMC12004989
Source: Rummagene, which extracts columns of genes from supplementary tables. Genes are given as human symbols even where the study used another organism, and not in the table's order.

Column: jop-166-1143-s001.xlsx-Supplemental_file_1-Genes_in_Weighted_Gene_Co-expression_Network_Analysis_modules; jop-166-1143-s001.xlsx-Supplemental_file_1-Unnamed_1
Genes (276): PLLP, SLC35E4, PLEKHA7, CST7, CADM4, KREMEN1, SACK1H, WDR86, LRRTM4, ACP5, RAD54B, SLC36A2, LILRB5, GLDC, PROCR, RIPK3, SLC25A48, RTKN, SEMA4D, A2ML1, ASXL3, LSMEM2, TAGLN2, ZNF385A, ANKRD30B, CD70, CAMK2B, KANK4, HEG1, TNXB, CTXND1, KCNJ10, BCAT1, PTPDC1, GAS2, GFPT2, TUBB2B, GALNT6, GLI3, PARP15, NPFFR1, MT3, KCTD4, GALNT17, E2F5, FIGN, MPZ, ESRP1, TTLL9, ERBB3, BID, MCUB, COLGALT2, CMTM5, EFR3B, MPEG1, LGMN, GRIN2B, COL6A3, EMP1, ITGAM, PDZD4, ADTRP, GPR176, GABRQ, MME, C12orf56, NKAIN2, CDH1, PLEKHG1, KIF19, TIMD4, POLR2F, FAM178B, MS4A6A, ITGAL, HSD3B7, S100B, PAQR6, CNP, CASKIN2, B4GAT1, GJC3, CILP, KCNN4, C2orf72, KDELR3, TREM1, AKAP13, GRAMD1B, DBN1, CHP2, TTYH1, OSBPL3, EVPL, CD300C, CDHR4, GPT2, XPNPEP2, IL34, AURKB, CDCP1, FSTL1, DCLK3, VCAN, ZNF536, HAS1, MEDAG, ELF4, PRG4, HPR, PLEKHB1, PLAAT3, GJB1, ASTN2, TRAF3IP2, PLCH1, TTYH3, SHISA7, UAP1, EMB, SCRN1, COLEC12, CERS1, GPM6B, CLDN7, MEIS3, FAM169A, CD68, HPDL, MYH14, MEGF9, CCL21, PPP1R9A, SLC25A29, FA2H, FBN1, MAL, ARHGAP19, NLGN3, BNC1, ARHGEF16, SPN, TSC22D4, GPSM2, PTPRU, LMNA, RASGEF1A, SLC6A6, CREB5, PEX5L, PDE9A, TLL2, WBP2NL, LRRC8E, ARHGEF37, PMP2, PPP1R1C, TMPRSS5, NEK1, STMN1, MARCO, BMAL2, FGF4, FBXO2, SIGLEC1, ARSL, B3GAT1, MYOF, BCAS1, CHEK2, MBP, SLC27A6, CLDN19, GPR37L1, MAG, LAPTM5, EMILIN2, ADAMTS2, EEIG2, EYA2, LCTL, SH3TC2, PSD3, DRP2, SPSB1, RYR1, FOLH1, KCNK12, SLC17A7, FXYD3, DAB2, CD109, MUC12, IRF4, HUNK, SPMIP5, GAL3ST1, CYB561, RHEX, CD44, DOK2, ABCA13, LRFN5, PDK2, RNF19B, ABHD1, SLC37A2, KLHDC8A, ECM1, FRRS1L, EFHD2, ATP1A2, NRXN3, PADI2, TSPAN8, ESPN, C6orf132, KIF1A, LILRB4, SHH, SECISBP2L, PRRG4, DHH, PMP22, C12orf76, C5AR2, SLC25A10, CYP2J2, CAPG, POU3F1, WNT2, DNM1, FSTL4, LILRA6, SNX9, CTNNA3, CHADL, DOCK2, PGBD5, ASPA, SMOX, PLA2G2A, PPP1R14C, TUBB4A, MVB12B, PAQR8, UGT8, CTSB, ABRACL, SEPTIN3, C1QC, FERMT3, STAB1, FAR2, CIT, SPSB4, TOM1L2, FMNL1, RAB11FIP4, C2, RBM11, CLCN2, CCDC184, LOXL2, GPRC5A, F5, RNASE1, MS4A7, ARHGAP39, ABCA2, TMEM139, ITPK1, SNCA, TYRO3, PRX

Column: jop-166-1143-s002.pdf-6-L
Genes (5): EFNA5, FN1, ANGPTL1, HAS2, CLCF1

Column: jop-166-1143-s002.pdf-10-LM22_gene_signatures
Genes (39): CCDC102B, CCL7, CD180, CCL13, CCR2, ALOX15, CCL14, CCL20, APOL6, ALOX5, ASGR1, AIM2, CCL17, ASGR2, CCL23, BHLHE41, CCL22, BST1, AQP9, BIRC3, CCL5, CCL19, BPI, ATP8B4, BANK1, CCL18, CCR7, ABCB4, AIF1, APOL3, ACP5, CCR5, APOBEC3A, ACHE, CCL8, C5AR1, CCND2, ANGPT4, ACAP1

Column: jop-166-1143-s002.pdf-11-CD1C
Genes (43): CRTAM, COL8A2, CD1D, CXCL5, CD7, CSF3R, CD300A, CD40, CXCL10, CXCL11, CREB5, CD80, CYP27A1, CFP, CRYBB1, CD72, CYP27B1, CXCL3, CHST15, CD38, CD244, CD209, DACH1, CXCR5, CDA, DPEP2, DHX58, CSF1, CD37, CXCL9, EBI3, CLEC4A, CLEC10A, CLEC2D, CHI3L1, DCSTAMP, DHRS11, CD4, EGR2, CLIC2, CHI3L2, CXCL13, CLEC7A

Column: jop-166-1143-s002.pdf-12-ELANE
Genes (42): IL2RA, HTR2B, FPR2, GPC4, FCN1, HSPA6, CMKLR2, LY9, IL7R, FRK, HHEX, IFI44L, HLA-DOB, GPR183, LAT, EPB41, LAMP3, FCER2, FPR1, LAG3, IL1A, HPGDS, IGSF6, HLA-DQA1, FPR3, LILRA2, HRH1, FES, IL1B, LTC4S, FRMD4A, FZD3, HK3, GGT5, IL18RAP, HESX1, FCER1A, IDO1, LTA, HAL, IL12B, FOSB

Column: jop-166-1143-s002.pdf-13-MAK
Genes (44): P2RY14, S100A12, PLA1A, RSAD2, SLAMF8, P2RY13, SEC31B, PCDHA5, SLC12A8, MEFV, MAP4K1, NME8, MS4A6A, MSC, NKG7, RASGRP3, P2RX5, REPS2, RASGRP2, QPCT, MGAM, MARCO, PPBP, PADI4, PLEKHF1, SLC2A6, MNDA, MMP9, NLRP3, PIK3IP1, SELL, PPFIBP1, SIGLEC1, RRP12, SLAMF1, P2RY2, SLCO5A1, NCF2, PAQR5, MEP1A, NPL, RNASE2, PLA2G7, NFE2

Column: jop-166-1143-s002.pdf-14-SOCS1
Genes (24): ZBTB32, TNFRSF4, STEAP4, ZNF135, WNT5B, UPK3A, TREM1, TNFSF14, TNFRSF11A, VNN2, TNFAIP6, TMEM255A, TREM2, TNIP3, ST3GAL6, SPIB, TEP1, VNN1, TRIB2, ST6GALNAC4, TCF7, TNFRSF10C, ZFP36L2, STAP1

Column: jop-166-1143-s002.pdf-15-IMMST_gene_signatures
Genes (41): ATP2B1, ANXA3, ARNT2, C1QB, APOBEC3G, CD207, C1QA, CD19, CD1D, ADI1, CCR3, CD209, CDK2AP2, CAMK4, CD1E, APOE, ASGR1, ADAMTS5, AGPAT5, ASGR2, CD163, CCR2, ASRGL1, CD14, CDC14B, ALAS1, CALML4, CDKN1C, CD4, CD8A, CASP1, ADAM19, ABCB1, CDC42EP4, APOBEC3A, CD3D, ABHD5, CACNA2D3, ARID4A, ABCA5, CD38

Column: jop-166-1143-s002.pdf-16-CDR2L
Genes (44): CIB2, CES1, EDN1, FGFR3, CNNM1, DUSP4, EVL, DENND3, CYP4F3, DEFB1, CYCS, CLEC4E, GATA2, CP, GBP1, DPYD, CLCF1, ELSPBP1, FGR, FST, CXCL9, DYSF, CNOT1, CRISPLD2, CLIC2, EIF1, CEACAM3, CSTA, CHMP7, CFB, FCHO1, EMILIN2, FLT4, GAS7, CRLF2, FXYD6, FMO5, FUT3, CYSLTR1, FCN1, CHST7, CLEC5A, CXCL10, FSTL1

Column: jop-166-1143-s002.pdf-17-GCH1
Genes (43): IL2RA, GFOD1, IL32, IFNB1, HCK, IL15RA, KIF22, IL1R2, IFI27, LILRA5, ING2, GPNMB, LAMP3, LAIR1, KLHL18, IFT20, HBD, GLRA1, HPSE, LIMA1, LIMK2, IRS1, KRT5, LSM4, IL5RA, HAGH, GIMAP4, LILRA4, KSR1, KCNJ15, LILRB1, HOMER2, JRKL, KLRF1, KIF1A, KLRC3, IL6ST, MAG, LRRC8D, LIPF, HDC, HAVCR1, HTRA1

Column: jop-166-1143-s002.pdf-18-MAL
Genes (44): NR2E3, NUDT18, MMP25, MS4A6A, PALLD, MMP8, NPEPPS, MS4A1, MPPED2, MTSS1, MRPL4, OLFM1, PDK4, NOTCH4, NXT1, NBN, OR2F1, NR4A2, OR2J2, NRG1, OSBPL10, MOCS3, PCGF2, NXT2, MAT2B, MUC1, PAX5, MYLIP, NDRG2, MT1X, MAPK7, PANX1, NUDT1, PDGFB, MTMR11, NBR1, MRPL3, MAOA, MPO, NAGA, NRGN, MMP9, ORM1, MEST

Column: jop-166-1143-s002.pdf-19-PGLYRP1
Genes (44): PLAT, RRAS, SLC4A1AP, SIGLEC6, SLC17A5, PPA1, PROM1, RAB9A, S100A12, SERPINF2, RNASE1, SIDT1, PTPN13, SFXN3, SETBP1, RNF122, STAB2, SYNE1, SCRN1, STEAP4, SMARCD3, RPL7, SLC12A3, SFTPD, PIK3CG, NHERF1, PI3, SF3A3, SLC1A4, QPRT, PSAT1, SLC15A3, S100B, SLC7A7, SOCS2, POU2AF1, RNASE4, PTTG2, S100P, RAMP1, SLC6A13, SLCO2B1, RETN, SH3BP2

Column: jop-166-1143-s002.pdf-20-TAGLN
Genes (28): TNFRSF25, ZNF593, TNNI2, ZDHHC13, TULP2, TLL1, TSPAN7, TUBB6, TNFRSF13B, WEE1, UBE2J1, TRAT1, ZNF34, TREM1, TLR5, ULK2, TBC1D8, TMC6, TRIB1, TRAF3IP2, ZC3H12A, ZNF180, TCL1A, TOMM22, ZNF189, TFEC, TLR8, TM4SF5
